Paper: PMC13723130
Gene lists read by software from the paper's tables and supplementary files (Rummagene). Names were converted to human gene symbols, whatever the organism studied; row order is not kept.

Column: 42523_2026_652_MOESM1_ESM.xlsx-S5-Supplementary_Table_5_Differential_Gene_Expression_Statistics_for_Combined_Effect
Genes (2397): SFXN5, APH1A, MAPK3, KLHL13, CAPN1, BLTP3A, FEM1C, PTPRF, PRELID2, LRATD1, BOP1, SLC10A2, PTGES3L, NDUFB7, DLEC1, PRF1, PRXL2B, SLC24A4, ARF5, TNFRSF13C, AGPAT3, PTPRCAP, AKT2, SRA1, CLIC3, GBGT1, CRELD1, CD8A, RPS20, SERTAD3, ENPP6, TALDO1, OGFOD3, JRK, UQCR11, SIVA1, PUSL1, FAM131A, SHF, FKBP2, GTF2H4, PIGK, SERPINF2, FAM135A, RPRM, CDCA4, FZD2, CHPF, IRAK4, TAPBP, MACC1, RBP1, RALY, CCNI, MT-ND1, FOXA3, RPUSD1, SLC25A25, FA2H, VPS51, GSDMD, EREG, PGAP4, PMP22, PPCS, LRP3, MCRIP1, PXN, TMEM115, TRIM28, ARHGAP26, DPP7, KHK, NMT2, GABARAPL1, NLE1, GHRHR, S100A2, VRK2, B4GALT5, STC2, SAMD8, CORO1A, B4GALNT3, SPR, N4BP2L1, SFT2D3, CENPB, SPOCK2, WDFY2, ERBB2, ENPP7, TSPAN4, LTC4S, CLDN23, HSD3B7, CYB561A3, SOWAHA, MIGA2, MOB2, CST6, SCARF2, HDHD3, C5orf63, SELENOF, PGGHG, STX18, KCNK1, ACKR1, SERTAD1, RHBDL3, KLHL36, NBAS, ZNF655, TSEN34, ALKBH4, FAM20C, OXNAD1, COPS8, LDLRAD3, LEAP2, AGFG1, FADD, RNPEP, SERPINE2, TMEM61, NUP98, ADI1, COMMD4, ASAP3, MAFG, NTF3, NR1D2, PCSK9, SORCS2, ADRM1, STK25, TMEM107, GZMM, RPS21, LATS1, PROS1, SPHK2, NFIL3, NMRAL1, FBXL2, SERINC3, KCNMB1, FFAR2, SDK1, FBXW5, UBE3A, RAB1B, SIK1, RAB11FIP3, TRIB1, DHDDS, FN3KRP, PITRM1, SCAMP3, MUC2, CD22, TMEM258, GBP2, KIFC1, CHMP6, TRAPPC14, FAAP100, PHF1, ATAT1, SLCO4A1, CHRNB1, RPL26, FKBP10, GFUS, KLHDC4, POLR3C, CLEC11A, FECH, HDAC10, MAPK12, ZNF444, CHN2, CXCR5, COPG1, CLDN11, AHR, CDC42EP5, CCNG1, PREB, SLC3A2, SOX9, TPI1, ATPAF2, PACC1, GCAT, AZI2, POLD3, HMGCS1, WASHC1, SLC11A2, ZFYVE26, EIF3A, QTGAL, CYP27A1, RPP38, UNC93B1, ALG6, KLHL25, TXNDC12, SKIC2, SMOC2, NAPRT, GLI4, MED8, GNG7, SSBP4, MRPL28, POLR3F, PRRC2A, RASGEF1A, PTK7, UQCC2, VMP1, OGFOD2, SLC9D1, PCK2, RPS3A, UBE2S, PPP3CC, CD300C, ATP5F1D, PLEC, ARL8A, GNPTAB, NDUFAF3, TMX3, MYH11, TRIM34, IDUA, VPS35, CCR6, RASSF7, TUBB6, RAMP3, ATP6AP1, EBF4, MAP1S, GPR35, ZBTB2, RBBP8NL, PPP2R1A, MAF1, BCAP29, KIAA1191, RPS28, GPX2, TPM2, ABCA5, CREB3L1, TLDC2, TRAPPC6A, NCEH1, ZFP57, LCAT, LRFN4, SF3A2, FBXO21, LURAP1L, NOSIP, D2HGDH, ACTG2, PLPP2, ECI1, COPS7A, PITPNM2, OLA1, MYO1E, RHOD, CMTM4, CHLSN, C1QTNF5, RFLNB, CLDN5, THAP7, CAPG, GJB1, ITGA7, LDLR, CD302, CLEC7A, PPIC, TM4SF5, TMEM72, CFL1, BTBD6, MSL3, CD83, SAPCD2, KARS1, RPS9, ENGASE, ECRG4, HSF1, NEK1, LYRM9, FCRLA, COX4I1, ALDH4A1, CISH, CCL3L1, ANKLE2, PI16, UVSSA, PHETA1, ASPSCR1, ERP44, ADAM10, PLA2G3, USP22, ARL10, FRMD4A, PPT2, PKMYT1, CD163, TRIB3, POU2F2, KDM3B, B9D1, TOR4A, CUEDC1, TMED3, GGA1, TRPM4, CAMKK2, LYPD6B, PGM3, SPPL2B, RARRES2, MMADHC, ATP1B1, TCP11, METTL26, ZDHHC18, INO80C, CSTB, MEF2B, GLYCTK, ZFPM1, HRAS, LRRC20, BAIAP2L1, GCH1, TIGD5, DRAP1, ELOB, AMPD2, NEBL, PDX1, KDM8, GCNT3, DNASE1L1, VIRMA, PRNP, PPP1CA, TM6SF2, SOSTDC1, RPL28, NAAA, RRAGC, TYSND1, BRMS1L, JADE1, ACTB, A4GALT, C11orf68, DOK2, TEX261, DDAH1, TAB1, FAM89B, NAA10, COX19, EIF3L, P3H3, PCOLCE, UBALD2, G0S2, CPT1A, KRT19, DUS1L, CTU2, HS2ST1, PDLIM4, GMPPA, PSMD9, SLC48A1, TCN1, PPP1R14B, TUBGCP4, P2RY11, SMU1, GPR137, SSR4, FIGNL2, CEBPB, TMED10, SAMD10, CDK9, TENT5B, AJM1, SLC25A22, PLD4, USP54, EEF1AKMT1, CLCF1, TMEM164, MYO7A, RGN, RTN4RL2, ECM1, KLHDC2, RCAN1, BCAT2, MYDGF, AK8, LDHD, TPM1, FBXO25, LIPG, ZNF787, RNF115, VASH2, ACVR1B, EFNB2, SCAMP5, SH3BP5L, FCAR, NINJ1, CPQ, BORCS6, ECHDC1, B3GAT3, TMEM276, SPNS3, BIN3, PDLIM1, ZMAT5, TMEM238, PEX14, GINS2, TMEM150B, SACK1H, DDX59, RBCK1, GNB2, SELENOO, SLC37A1, PARS2, MS4A10, EML4, IL2RB, SPHK1, SLC35H1, PRSS22, SMIM12, APOM, TSR3, PPP2R3B, GTPBP3, FBXO46, BATF3, MGAT5, MYC, KITLG, MCRIP2, DHTKD1, HCFC1, ATG4D, AQP3, CPM, URM1, NUDT14, MMP3, KLF16, DMXL1, ATP5MC1, BTG3, CCL4, NPRL2, MT3, RAI1, POLR2I, SDC2, KIAA1328, LMF2, NACC1, WHR1, MROH1, IDH1, FBXO32, ARL4D, PTPRD, DNAJC5, ARPC1B, PITPNM1, IFRD1, C20orf204, TRPV6, ARFGAP1, MAFF, PUF60, RAB17, FCRL1, TMCO6, CPLANE2, GRHPR, TBCB, SERHL2, TH, ZBTB22, LTO1, CX3CL1, RSAD2, MARCKSL1, C1QL4, ANTKMT, ALDOA, MLKL, TTC39B, MATK, SYTL4, FANCG, WDR90, CRYBG2, RGS12, ZBTB46, HS3ST1, GIT1, ZBTB7B, NELFB, OAF, C1orf116, PKP3, ENTPD6, PHYH, FAM204A, MICALL1, PHETA2, YBEY, ZNF514, GLTPD2, UBE2D3, ZNF75D, USP14, TIMM50, SUSD3, C19orf25, ZNF408, SLC28A1, DOK1, PGAP1, RNASE4, ANKRD17, AVPR2, ASTN2, CCNJL, MAT2B, WDR18, OBSL1, ANGPT4, SYNPO, CDC42EP1, MCRS1, LSR, INTS7, ACADSB, FANCA, FCHO2, PYCR1, PHLDA3, UFSP1, RPL24, AAK1, ETV3, F3, NENF, ADGRE3, CFP, TANGO2, SOCS2, SIGIRR, STYXL1, MGLL, TMEM147, HOGA1, RASA1, PTPA, XYLB, SIX5, SGSM3, FMNL3, MGST3, KDELR1, WDR4, SLC25A28, RCAN3, PLBD2, RRM2B, MED16, FASTK, TUT1, BRMS1, NT5C, PRKAR1B, SLC25A10, THAP3, BSN, TP53, CYP2W1, RNF19A, TAF6, PPM1H, SLC38A12, ALKBH2, BMP3, FSCN1, HYAL1, ADAMTS15, BUD13, NEDD4, MAPT, RBMX, DPH2, LRRN2, SNX16, NFKBIB, ZNF205, TAF6L, RRP8, R3HDM4, RRM1, APLP1, P2RY8, REXO4, EXO5, SIRT3, IL17RA, BTF3, VKORC1, TMC4, IFT46, TSLIG3C, VPREB3, MBTD1, PRMT2IP, GALNT4, SNAPC3, MLST8, DVL2, BHLHA15, PNP, GFI1B, AFF2, NSL1, LPCAT2, GPAA1, TSKU, DPH7, IARS2, TP53I13, ZBTB37, NUDT1, ALG3, STAG3, ORAI1, TMEM128, CTDSPL2, GNL1, KIF21B, NSUN4, PINK1, AZIN1, RNF144A, PPP2CA, RPL5, PYGM, ORMDL3, HTRA3, ITIH3, BCAR1, PTP4A1, PYROXD2, PGAM2, KAT14, IVNS1ABP, RCC1, PMPCB, PEX16, ENTPD8, BCL7C, TRIM38, CCN3, ABHD17A, C3orf85, AKR7A2, AMFR, CBR3, DCTN6, RCE1, NRGN, RC3H2, EPN1, CHRDL2, SGMS2, NEUROG3, COL18A1, NFKBIL1, MPV17L2, MSANTD2, STMN3, EMID1, TMEM223, ARHGAP33, ZNF768, ZNF512B, TSEN54, TMEM204, ETV5, PLD1, THRB, NUDT22, SHMT1, UBE2G2, MOGS, TP53I3, EIF4EBP1, FOXN2, FBP2, KPTN, BAG2, KMT5C, KIF26B, COX18, CYP2R1, COG7, MTPAP, ZNF358, ZNF496, GTPBP1, RPLP1, NHSL2, APOA1, TMEM54, ZBTB7A, ISOC2, RARG, DISP2, MVK, COMMD9, EDF1, ENOPH1, EPHA2, PRR5, TIMM17B, MRPS12, UPP1, ITIH4, MRPS34, DUSP8, BTBD2, SLC25A4, PIGG, MBOAT7, ZDHHC7, CLDN4, PLPBP, ZBTB34, C1QTNF2, DOCK1, FBXL4, CD151, PLIN2, CPSF6, CEBPE, STEAP3, QNG1, EPHB6, SPDEF, ADAM15, DAGLA, UCK1, SMLR1, SERINC4, MAP2K3, TXNIP, OGFRL1, ZMIZ2, CASP2, NOX1, NUDT9, EVA1C, ITM2C, RAB18, RPS27L, RHBDD3, NPAT, SUSD2, CYSRT1, MTCL1, COL28A1, SBSPON, CLDND1, CALM1, DYNC2I2, RCN1, ALAS2, COX7A1, PEPD, TMEM129, UBXN11, TRAPPC5, GMFB, PLRG1, CLN3, MSTO1, PLA2G6, RHBDL2, GALK1, GALNT12, ANXA9, NECAP2, MIPEP, NDUFB11, PTGES2, MTMR9, TMEM200B, RNF227, RRP1, ZNF24, KLRK1, ANKS6, RNASE1, RBM47, IPO5, LDLRAP1, CTDSP1, UAP1L1, ZNF579, DGKA, HNRNPDL, SH3BGR, ACTR3, WDR13, TMUB2, KYAT1, RNF26, LSS, LAPTM4B, LRRC3B, KLHL7, NOXO1, AKIP1, UNC5CL, CDV3, EXOSC6, ZNF511, SEMA4A, CSNK2A2, DNTTIP1, DHRS3, FOXRED1, TRIM66, RPS19BP1, FUNDC2, HM13, CHPT1, TELO2, G6PD, ST13, UBAC1, SIL1, RPL4, UGDH, CHTF18, ECE1, MEX3D, OPRD1, RPL27A, ZNF574, PGM5, PTGES, SUN2, HIBADH, P4HB, PCGF6, POLD4, KLF11, WIZ, WIPI1, BRAT1, HPS4, RCC1L, PIRT, CEP170B, TMPRSS15, DAPK1, FLRT2, AP2A1, MVB12A, MAP2K5, CXXC5, CHPF2, MIMS1, ACOT7, TMEM18, GPR155, ACAT2, C3orf52, TOX3, XYLT2, FCER1G, LAT, ATG101, MEMO1, LIN7C, CLPP, EXPH5, SLC26A3, TUBGCP6, VEGFA, SLC67A1, AQP8, TCN2, ZGPAT, CYBRD1, LIPA, CCDC102A, PTRH1, DGKZ, GTF3C6, INAVA, ACCS, CDH13, LRWD1, TBC1D25, CPED1, CUTA, JMJD8, HPDL, YIPF3, DNMBP, GALC, EVI5L, THAP12, SEPTIN3, CLMN, MVD, NFE2L3, GRTP1, RUNX3, PIEZO1, RNASEK, RFNG, GFI1, SLC16A5, CASTOR1, NKAIN1, ZNF696, FAM13A, RAB6A, KDELR3, VARS1, RNF13, TMEM82, LRRC14, CUL4B, TMEM175, STRN4, RAB11FIP5, ZFPL1, WIPF3, NOXA1, DHRS11, MIB2, NID2, INTS5, B4GALT2, NDUFAF8, PPP1R7, ITPK1, THOP1, SH3GLB2, CBLIF, PKN1, DHRS7B, TECPR1, TBC1D30, NOP53, STRAP, EHBP1L1, IMP4, SYMPK, CSRNP2, PGAP6, DTYMK, VASP, PALM, KIT, TIPARP, FASN, DVL1, ARFIP2, ROS1, KCNE3, FOXO3, PLEKHA4, EIF2A, QSOX1, CDC7, DUSP6, GOLGA7B, SLC2A8, COPS9, ATP6V0B, SCLY, CDKN1B, SLC61A1, LIMA1, LZTS3, EXOC3L1, PODXL2, WDR35, UPRT, CAT, ANKRD37, GNLY, LDHB, TSPOAP1, MAPKAPK2, GADD45A, C22orf39, NIT2, AGAP3, ACTA2, CYP20A1, DNAJC14, ALDH7A1, CCS, C9orf152, SDHAF1, MB21D2, METRNL, USP3, SLC25A17, TUFM, RAP2B, TMEM259, CXCL14, ENTPD4, FBXL20, HBP1, GSK3A, RAP2C, SH3GL1, TONSL, GGNBP2, TPST1, MPV17, SLC2A5, NAGLU, SCRN2, HACL2, FAM174C, SLA2, MT-ND3, MAL2, SLC35B2, AP5B1, GRIK5, PRLR, ARFRP1, HHIP, PDIK1L, ATP6V1F, SHROOM1, CCL25, ADAP1, LETMD1, SIN3A, HES6, GRK6, PYCR3, MUL1, ADARB2, COMMD5, TAMALIN, TFE3, DSP, ARSG, PKP1, TKFC, UBE4B, C10orf143, PCDHGA4, SLC46A3, AKR1C8, ALG14, NUAK1, TRAPPC9, PTPRR, BAD, RNASEH2B, TRMT2B, BOC, PRSS53, OXLD1, ELN, DAAM2, TBC1D10B, ZNF277, EIF4EBP3, FAM167A, SERPINA1, WNT9A, KATNBL1, CD96, ENDOG, NT5C3B, PIN1, ATP6V0D1, NOC4L, TRMT2A, MTRR, PKDCC, CTBP1, MT-CYB, CCND1, TNS4, ZFAND5, MAMDC4, SLC22A4, KPNB1, SHFL, STAG1, LRIF1, PLEKHM2, SLC25A15, TRAF4, SLC25A34, APOC3, PPOX, TFIP11, NDUFB2, MTARC1, GRK3, TK1, ZNF593, PAK2, RTN4R, ARAF, TXNRD2, TMEM91, NEK4, ATP8B3, CCDC120, MIEN1, JUNB, OR51E1, LAMB3, SLC10A3, ADAM8, TMEM268, TSPAN10, LDOC1, MT1F, STAM, IGFBPL1, IRF6, IRF3, CHAD, EMG1, INPP5F, SCN1B, C8orf82, HYAL2, EIF2D, LAMP1, DES, BLVRB, MAZ, MAPK9, P2RY2, APOE, ANGPTL6, TNIP2, PDZD9, ZSWIM7, HARBI1, CAPN5, CMBL, WHRN, CNN1, PISD, PAK1, OBSCN, DAO, VPS35L, NCCRP1, GJA5, ILK, HHAT, HSDL1, ARNT, ZNF783, WNT11, REM2, GDPD3, NIPAL3, ARL2, SLC12A7, SNRPD2, INAFM2, CKM, LAMC2, GAST, UPK3A, ST6GAL2, FBXL19, FLRT3, MRPS31, CPXM2, VIPAS39, RPS6KA4, PPARG, PSRC1, SHISA4, LLGL1, CRAT, SLIT3, CRCP, ASL, GPSM1, TMEM59, B4GALT7, FHL3, CDHR5, POLR1E, RHBG, CISD2, ALDH6A1, MIEF2, ATOSB, PFKFB3, XRCC6, POLR1D, SLC46A1, LRP10, RTKN, MXD3, REEP4, FUOM, FAAH, PPP1R12C, SPRYD3, MRGPRF, MICOS13, EPCAM, NONO, NT5DC3, TPGS1, NUAK2, ABHD14A, LTBP4, JAG2, NADK, SCAP, LMF1, SNX9, EPHB4, YIF1B, ZMYND19, PDGFB, MFN2, CLCN5, KHDRBS1, PPP1R3C, COMTD1, PADI2, CKB, PIR, RCN3, SEPTIN10, ENPP2, RXRG, HNRNPK, PNPLA7, SLC35C1, RPL34, FCGRT, ANG, LGALS2, NGLY1, NRM, CDIP1, OPTN, BDKRB1, F13A1, AREG, NR2F2, MMP15, IRAG1, LGALS4, SLC39A4, BST2, F2RL3, NFE2L1, CARD10, CRYZ, EXOC3L4, PCMT1, VDR, INMT, CHRD, SH3PXD2B, FAM114A2, EGFL8, LLGL2, EMD, SDF2L1, MAP2K6, CCDC97, GATD3, ATOH1, PLXNA2, BCAP31, PPP2R3A, LANCL1, ANO9, CDC42EP2, CHCHD6, RSPRY1, ALCAM, MRPL20, CCM2L, SCD, PIGL, RASL10B, TNFRSF12A, STRADB, SEMA4G, TMEM41B, TAC4, C1QTNF1, CITED2, GPIHBP1, FKBP8, GPATCH2, HIPK3, MRPL38, RPS7, UNKL, EVI5, CASTOR2, RBM42, TMEM231, IL20RA, GRAMD2B, AAAS, GFM1, NMD3, STK16, TSC22D4, EXOC5, PIGS, FURIN, CRIP2, ISOC1, GXYLT1, MTRES1, SMPD1, ADPRS, MTFR2, ZNF516, BPI, JCHAIN, KLRG2, TENT5A, MAP3K1, VPS41, SARS2, ACY1, TSSC4, SLC35B4, MRPL37, TNFAIP3, PACS2, FBLIM1, TLNRD1, SGK2, U2AF2, CIITA, TMUB1, TFAM, SLC35E4, MADCAM1, TAF10, PTGDS, RNF5, LACTB2, CCDC28A, FAM13B, SLC1A5, CROCC, LAPTM5, CCDC8, ALG12, TMEM134, LPL, C19orf81, BCS1L, RPS4X, CDC34, MT-ND5, KLHL22, MSRB1, TMEM184A, PPM1F, MEGF9, F10, MBOAT1, DNPEP, NEFL, NR1I3, PRKD3, ARSA, MORN4, SLC25A1, GUCD1, SAMD14, CSTF2T, NAA40, PLD3, GLP2R, PRICKLE3, MOB3C, DDHD2, ANXA4, CNBP, MAPRE1, FAXDC2, SDR16C5, PIAS2, ASAH1, SLC4A2, MAP7, SMCR8, NPTX1, FDXR, CDT1, NDRG1, C1QTNF6, RPL6, NDUFA7, RPS27A, DPYSL3, EMILIN3, BLMH, TINAGL1, C6, GFAP, BBS2, SPSB4, COL22A1, SLC39A14, SFXN4, INSIG1, HENMT1, RPS24, MT-ATP8, PLLP, RASSF3, ZNF624, SRM, MOV10, CORO7, MED22, COX10, SLC5A12, G6PC1, SREBF2, NUBP2, ACAD11, CAPN15, MRPS18B, NSUN5, MAP3K9, NTN5, HDC, MYLK, ACOX3, CARNMT1, ATF6B, CER1, EOMES, RXFP4, RAB40C, PKP2, PHGDH, DDAH2, RPLP0, MED9, RPL22, PGAM5, CLDN3, DCTN2, TARBP2, APOA4, TOR3A, CISD3, HUS1, PLEKHA8, FAF1, SYP, ZNF2, GATD1, RTRAF, COL6A1, CLPTM1L, RNF126, CCDC85C, HSD17B8, CYB5A, ATP2A3, ACSS1, NPEPL1, CHID1, STMP1, PNKD, SCIMP, ABCB7, CD4, ZNF628, WBP1, ESS2, DAB2IP, QPCTL, NME3, C11orf86, SH2D7, NDEL1, TIPE1, AQP11, CCDC106, MIIP, OGDH, SLC38A10, RRBP1, PSMB10, TCP11L1, RFX7, EIPR1, TMEM42, CDCA7L, MGAT4B, TMEM120A, CDKN2D, TMEM9, ADAMTS4, AKAP7, OPLAH, ELOVL1, CHST15, CLU, LCP2, STK11IP, HSD17B4, H2BC5, NAA25, KLF5, SP3, H2AC6, RUVBL2, PLSCR3, MVB12B, NR3C1, ANAPC2, PHC2, LGR4, CALM3, CIB2, COG2, RTEL1, ALDH18A1, HECTD3, GRK2, RPS14, EMILIN1, CCL19, RAB2A, TACR1, CYC1, S100A14, SPINT2, SLC2A1, PFKL, GATA4, PLEKHH3, TMEM125, ALDH16A1, PWWP2B, QARS1, LHPP, NGFR, GRB7, CUX1, LRCH4, KLK7, CAPN10, TMEM177, DENND2B, GFPT1, ZBTB9, HMGA1, TMEM63A, CYTH4, NME4, CALHM6, YIPF5, EML3, AAMP, SMDT1, PSMD14, NKG7, ELF3, NACC2, ESYT2, RPS15, PDLIM5, ACACA, MIER3, DISP1, NUDCD3, TBL3, LHFPL2, TNFSF12, NEURL1B, RHOC, ATP13A1, MAP4K3, SLC30A4, ZNF12, DDC, RAB34, MPST, EEF1B2, HPSE, WDFY4, TEN1, UBTD1, YBX2, PIGQ, MID1, CBX1, TTC7A, LTB4R2, PNPLA2, RHBDD2, MRPL41, GPR31, TBC1D22A, BPHL, MRPL4, RPL32, PCYOX1, RELA, ZNRD2, RETN, COPG2, HEBP1, VPS28, TTYH3, ZNRF3, SPHKAP, VARS2, ITGA8, WTAP, NTMT1, ACP3, TRAF3IP2, SLC35E3, TRIM10, MMP23B, MANEA, COX7A2L, MDK, TUBGCP3, GSKIP, LYPLA2, CDPF1, SQLE, PGLS, LEPROTL1, CRELD2, DHCR7, ARG2, CORO1B, GNS, TRIM36, MCM6, RPS6, BCKDHA, SLC6A19, RPLP2, SURF4, MROH6, BBOX1, SLCO2B1, GRWD1, STOML1, RABEP2, SLC3A1, RPP21, RNF207, SSH3, APBB1, NDUFA11, MT1A, ATE1, WNK2, TSPO2, POLD1, NOCT, TMEM205, DNPH1, DUSP28, LIPE, CXCR4, NGEF, GDPD5, PIM2, EXOSC1, TMEM132A, IFT88, CACNG5, ADGRG1, PDE4D, AARS2, GRN, GGCX, THOC6, DCBLD1, ATP2B3, TECPR2, SBF1, NDUFV1, PRDX5, ITGA5, CFD, TBCD, SLA, FKTN, KIAA2013, AK1, PET100, HAUS7, HID1, COL17A1, BSPRY, IFT22, IGFBP6, FOXA1, CAMK1, RIT1, MRO, SMOC1, MSRA, AMDHD2, RLIM, OAT, PSTPIP1, ADGRG6, NUDT12, DGAT1, RUFY3, S100G, ATOX1, ZDHHC12, THBD, TTC39C, C8orf34, SLC34A3, PRDX4, SLC41A2, ESRRA, TPPP3, IDI1, GMPPB, BYSL, EHMT2, CD209, DENND1A, IL27, PGAP3, RORC, EIF3H, MME, FBXL3, RER1, MAP3K11, MMD2, MCM5, ACSL5, TOR1AIP1, FEM1A, TSPYL1, H2AX, MGP, SARAF, RBP5, CARNS1, ERF, CHST2, UBE2M, RAB15, PGCKA1, TMEM109, TEDC2, STARD10, TMEM141, OVOL1, SSBP2, ZNHIT1, APEX1, CDIN1, EIF4E, RAD9A, ATXN10, SLC17A9, TMEM139, PIK3R2, UBXN1, LTA4H, DNLZ, BRI3BP, SPATA2L, NXT1, LMAN2, SLC37A3, TRMT61A, MISP, GPS1, RABAC1, EIF4B, INTS1, TRPV5, NAGA, TMEM165, CTNND1, ZYX, TMEM151A, BHLHE40, RPS13, TMEM161A, WDR19, UBA52, IST1, PPP1R3B, TPT1, SMAD3, TIFA, RBBP7, JUP, OTC, NDRG4, NARS1, WNK4, TMEM68, BLOC1S5, CNPPD1, CEBPD, LOXL4, PRX, GALNT1, PLPPR3, UNC119, ABCD1, DLAT, SPIRE2, MAP3K10, CD82, PPP1R26, ZNF219, PGM2, NFATC3, SLC66A2, PICK1, SLPI, EHD3, LPAR5, PLSCR4, PRXL2A, TATDN3, ALDOB, GAA, GCA, ELK1, CCNQ, ACOX2, POR, GEMIN4, GPX8, AVIL, NADSYN1, ROMO1, ARF3, GRAP2, SMOX, SDC1, IFRD2, ACTR10, TMEM102, RPS11, PEX2, GFRA3, INPP5E, TRAPPC2, SNX15, C12orf57, DET1, PUM2, PITX1, MMP9, BMP2K, SLC6A8, SELENOM, LSM10, MINDY3, SRGAP1, SLC25A39, ACTC1, SIGMAR1, C1orf53, METTL25B, MRPL12, CCRL2, PIM1, MYB, CLK1, SOWAHD, ACOT8, EIF3F, FOXO4, ATG3, ST6GALNAC4, PHLDB3, AKT1, LIMK1, ACAD9, KDF1, ALKBH3, TAC3, NIBAN2, ARSI, PGLYRP3, ACSF3, SWAP70, LOXL2, DOLK, SH3YL1, INTS11, RNF150, OCLN, RNPEPL1, DOHH, MTHFD1L, ADCK5, VPS52, VAMP5, GTSE1, SFRP2, G6PC3, TREM1, FERMT3, TEDC1, BCO1, ARHGAP8, BAG6, RHBDF2, IL4I1, MBD3, PPRC1, B3GALT6, HDHD5, SCFD2, SLC35A5, SGPP2, MASP2, CCL28, DCXR, ESPNL, RNF122, KCNQ4, NEIL2, ZC3H12D, DONSON, LZTS2, ERBB3, BOLA1, CHST12, CLCN4, MYBL2, RHOU, UCKL1, GIPC1, HBB, MTURN, BTF3L4, RPS23, PTGDR2, INPPL1, ISG15, MCFD2, CARS2, PNPO, COQ8A, ABCB8, WDTC1, B3GALT4, GPX1, AKAP11, ATP1A2, LRRC75A, LRRC61, TGFB1, OTUB2, NUGGC, LPCAT1, GZMA, NDUFS8, SEMA4B, LDLRAD4, ASAP2, GNE, TSPAN5, SIRT6, RNF152, HOXC5, LMNA, OSBPL10, IFI35, GMEB2, FAM3A, DEAF1, YTHDC2, TOX2, XRCC3, CCDC22, RPL11, LSP1, PRKAB2, MVP, SH3BP4, MYCBP2, COQ8B, NRTN, GNB1L, IGFBP5, ZNF213, EMC10, ARRB2, TP53I11, RGL2, EFEMP2, SLC7A5, SEMA5A, NSUN3, PMVK, LUM, MRPS26, NSMF, EEFSEC, WDR37, CLDN15, MAN2B1, PPFIA4, ALDH1A3, TCIRG1, LYRM4, EFNA2, CDK17, LUC7L2, PDCD4, SLC16A13, PMPCA, PTGER4, WRAP53, LAMTOR1, ACADS, TAFAZZIN, PRPF40B, ULK2, ALDH3B2, ARSD, APEH, RIMS1, YIPF2, FGR, GET3, SEMA6B, DBI, EXOSC5, FCSK, UBE2R2, EXD3, C8orf58, TIMM22, ALPL, EIF3G, H2BC10, PDK4, TLE1, AGR2, SPAG1, DUSP3, CBX8, ARAP1, TUBB4B, RHOT2, KPNA1, ZXDC, TRAPPC2L, ARHGEF16, UBXN2A, PKN2, ERN2, EIF3M, DGCR2, TMEM222, KCNH6, CLEC17A, ADAMTS19, PPP2R2A, TFRC, PPP1R10, HIC2, IL11RA, AMER1, CD19, SLC68A1, CD2BP2, DNAJC4, GEMIN8, OSGIN1, FARS2, AUP1, CRYL1, DNAH17, GLO1, EHF, ANTXR2, LCN15, TMEM219, PFKFB1, EEF1D, LRRC58, STX1B, PAXX, MLF2, ERAP1, PHLDA2, SH3RF2, NRP2, UBA5, PDE3A, ANKRD39, GALE, TWF2, CTRL, ETV4, SLC25A19, SHARPIN, ERCC2, UBQLN2, TMEM101, BACC1, AGMAT, BTNL9, STX7, SLC33A2, FANCE, SOX6, GGA3, ABHD5, MEAK7, HMGCR, TFPT, DCAF5, PRKAG3, MTX1, MARCHF8, RPS26, SLITRK3, COQ4, NHERF1, ETHE1, HS1BP3, ARHGDIA, SLC5A10, DERL3, PDIA3, PPP1R35, SPIRE1, PAPSS2, AGFG2, JOSD2, SMPD4, TSC22D2, MDFIC, SIRT2, FNDC1, MT-CO1, CNOT6, CTDSP2, CYBA, CERS6, IGSF8, EFNB1, PSMD3, SLC27A4, GOT1, GAS2L1, TXNDC5, AP4M1, BROX, SRI, AHCYL1, FRMD8, HSPBP1, FLOT1, TRIM72, MAFK, SNX13, NPHP3, EPSTI1, SMYD2, FCRL6, SLC39A5, TRAF2, MYG1, DDX31, TMEM11, ACTL6A, USB1, TPRG1L, SMIM22, RAB43, FASTKD4, MSI1, COA8, SLC35A2, CFAP410, EIF4A2, C2, SCRIB, GLRX, EEF2, DIRAS1, POLD2, STUB1, ARB2A, FOXO6, RECQL4, TRABD, DHX32, TUBB2B, RPS12, OLFML2B, SAC3D1, WRNIP1, GAL3ST1, RNH1, MCL1, PIGT, TES, EIF3E, NUPR1, S1PR2, MSMO1, DUOX1, ATG12, CPS1, BTG1, A2M, PEF1, TSPAN15, EXOSC4, RPL14, VANGL2, MKRN2OS, LTBP2, PPP2R5C, SERPINH1, NRAP, TAS1R3, FAAP20, ADISSP, SCO2, MPZL1, MYH3, SPNS1, FDX2, CTNNA1, CCDC24, DHX33, GRAMD1A, INO80B, CPOX, TSPO, LAG3, EIF3D, MAGT1, PPM1L, MT-ND2, SNX21, SPOUT1, ZFYVE21, TOLLIP, PPP1R15A, PPP6R1, SYT13, ACAA2, ATAD3A, MCAT, PCYT2, CCDC167, AIMP1, CSF3R, GSTZ1, RPAP1, H2BC18, ABHD16A, CABIN1, DCAKD, KCTD2, ARPC5, CTNND2, CYB561, C8B, PCK1, SPSB3, HYI, CERS1, MACROD1, THAP4, CYP51A1, HS3ST2, GPRC5B, XK, NCAPH2, ADSL, RFLNA, DAGLB, PAIP1, MANBA, SPIDR, TRIM47, CCDC85B, ZNF865, AGPAT4, TEP1, TINF2, FOSB, IGFBP4, ZNF524, NIBAN3, SPON2, SELENOH, C1QA, GPR153, ATP6V0E2, NR1H3, SLC25A6, CSRNP1, DGAT2, RASAL1, NES, FTL, PTN, MT-ND6, GSTK1, GHR, RANBP2, ATP13A2, MARCHF3, ACTR1B, PIP5KL1
